Paper: PMC3852113
Source: Rummagene, which extracts columns of genes from supplementary tables. Genes are given as human symbols even where the study used another organism, and not in the table's order.

Column: 1471-2164-14-S5-S12.nxml--Gene_Symbol
Caption: tools for miRNAs have been developed, such as PITA, miRanda, PicTar, and miRBase Targets [**2**]  Target genes of 15 dysregulated miRNA were selected for RT-PCR examination in this studyGDNFMYH9RNF111GNA13HBEGFLAMC1PPP2R3ABimCDC42collagen ICyclinD1PDGFRBPPP2CAVersicancalmodulinATMFBXW7FZD3SMAD2CREB1FBXW11IGF1MAP3K14MSNPDGFRASMAD4RASA1
Genes (22): FBXW7 CDC42 MYH9 RNF111 FZD3 PPP2CA ATM FBXW11 GNA13 MAP3K14 SMAD2 SMAD4 LAMC1 MSN CREB1 HBEGF GDNF PDGFRA PDGFRB IGF1 PPP2R3A RASA1
